Paper: PMC8657799
Gene lists read by software from the paper's tables and supplementary files (Rummagene). Names were converted to human gene symbols, whatever the organism studied; row order is not kept.

Column: mmc2.xlsx-Sheet1-Unnamed_1
Caption: The top bioinformatic TMD hits (**Table S1**)  Table S1. Transmembrane domain sequences used in the screen, related to Figure 1Amino acid sequences of the TMDs and surrounding regions from indicated proteins that were used in the AP-TMD screen
Genes (121): ADAM17, ADAM2, ADAM28, ADAM29, AMN, AREG, ASIC1, ASIC4, ASIC5, ATRAID, ATRN, BACE1, BACE2, BCAM, BTC, CADM3, CD248, CD276, CD4, CD40, CD93, CDH1, CDH10, CDH12, CDH2, CDH24, CDH26, CDH3, CDH4, CDH6, CEACAM19, CLDN16, CLEC14A, CNTNAP2, CRB1, CSMD1, CSPG5, DLK1, DLL1, DLL4, DNER, DSC1, DSCAM, EGF, EGFR, EPHA1, EPHA7, ERBB2, ERBB3, ERBB4, ESYT1, EVA1A, EVA1B, F11R, FAT2, FRAS1, ICAM2, IL22RA1, IL7R, IMPG2, ITGA1, ITGA5, ITGA6, ITGAL, ITGB1, ITGB3, ITGB6, JAG1, JAM2, KCNA2, KCND2, KCNJ12, KCNJ2, KCNJ4, KIRREL2, LDLR, LRP1B, LRRTM1, LRRTM4, LRTM1, LRTM2, MEGF11, MEGF9, MEP1A, MUC4, NCAM1, NECTIN2, NECTIN3, NRXN1, PCDH1, PCDHB12, PEAR1, PLXNA2, PLXNA4, PLXNB3, SDK1, SELE, SELL, SEMA4C, SEZ6, SHISA5, SIRPA, SLC6A11, SPINK8, SPINT2, STAB2, SUSD3, SYT1, SYT14, SYT2, SYT6, TGFA, TLR1, TLR4, TMEM119, TMEM154, TNFRSF14, UNC5B, UNC5C, VSIR, ZPLD1
